Source: Rummagene, which extracts columns of genes from supplementary tables. Genes are given as human symbols even where the study used another organism, and not in the table's order.

Genes (6): C4A, C7, C3, C6, C2, C5
Column: bmjopen-15-11.nxml-Table_4-ID

Paper: PMC12587988
